Gene lists read by software from the paper's tables and supplementary files (Rummagene). Names were converted to human gene symbols, whatever the organism studied; row order is not kept.

Genes (10): GALNT3, FOS, WNT7B, CALML3, SFRP1, AVPR1A, MFSD2A, ALPI, ITGB8, LAMC2
Column: BMRI2020-6784138.nxml--Gene_symbol
Caption: with high degrees indicating the pivotal role of these genes involved in liver cancer (**Table 2**)  Top 10 genes with high degree in miRNA-gene-pathway networkFOSLAMC2CALML3WNT7BITGB8ALPIAVPR1AMFSD2AGALNT3SFRP1

Paper: PMC7125454
